Paper: PMC2661080
Source: Rummagene, which extracts columns of genes from supplementary tables. Genes are given as human symbols even where the study used another organism, and not in the table's order.

Column: 1478-811X-7-5-S3.xls-Sheet1-Unnamed_1
Caption: genes involved in transcription and transcriptional regulation were one of the most significant with **3**  Additional File 3Table S3. S3 is a spreadsheet containing the gene. Ontology analysis of the 6 hrs post axon injury differentially expressed genes from S2  Click here for file
Genes (25): ATF2 BAX CARM1 CC2D1A DPF1 EBF1 FOXP1 GATAD2B GCM2 KHDRBS3 KLF6 KMT2C MAFB MTDH MYF6 NAA15 NFATC4 PBX3 PRDM16 SIRT7 SMAD5 SOX11 TBX21 TRPS1 WASL

Column: 1478-811X-7-5-S3.xls-Sheet1-Genes_from_Phosphorylation_category
Genes (15): ATR CAMK2A EPHA6 GSK3B IMPACT MAP3K10 MAST2 MELK MVD PDGFRA RPS6KA6 SMAD5 SOCS3 TEC WNK2

Column: 1478-811X-7-5.nxml--Protein
Caption: Table **2**  Selected phosphoproteins identified in the neural retina after axonal injury*GRIA1CALM1HCN1TRPM4ATP1A3RGS10VDAC1JAK1TTRAPCASP8AP2CARD9SDCCAG3DAB2IPOSBPMAGI3USP8ARHGEF6SYNE2JMJD1ASYNE1TCF20XPO4H2AOSETD2SFRS2IPDCP2HNRPUPTBP1STAG2HES6
Genes (29): ARHGEF6 ATP1A3 CALM1 CARD9 CASP8AP2 DAB2IP DCP2 ENTR1 GRIA1 HCN1 HES6 HNRNPU JAK1 KDM3A MAGI3 OSBP PTBP1 RGS10 SCAF11 SETD2 STAG2 SYNE1 SYNE2 TCF20 TDP2 TRPM4 USP8 VDAC1 XPO4
